Paper: PMC11064279
Gene lists read by software from the paper's tables and supplementary files (Rummagene). Names were converted to human gene symbols, whatever the organism studied; row order is not kept.

Column: 12936_2024_Article_4960.nxml-Table_2-Cytokines_pg_mL
Genes (7): IL10, IL17A, IL2, IL4, IL6, PIGF, VEGFA
